Gene lists read by software from the paper's tables and supplementary files (Rummagene). Names were converted to human gene symbols, whatever the organism studied; row order is not kept.

Genes (32): SP100, MAT2B, TET3, MTR, BAG1, CRHR2, B2M, TET1, SAP30BP, AHCY, NR3C2, HSPA4, MTHFR, FKBP5, SP1, GAPDH, DNMT3A, ACTB, MAT2A, HSP90AA1, APOBEC3C, TET2, TMOD1, DNMT3B, FKBP4, NR3C1, EGR1, DNMT1, CRHR1, POMC, SEMA5B, POLR1B
Column: 41380_2019_449_MOESM1_ESM.doc-0-Gene_symbol
Caption: TMOD1; SEMA5B; SAP30BP; LRPPRC, as well as promoter regions of the NR3C1 gene (Table **S1**)  Supplementary tables and figures

Genes (30): CORO1C, NR3C1, POLR1B, DNMT3B, TMOD1, ESR1, MAEA, SP100, SEC16A, SHANK2, KCNK6, CTNNBL1, CAP2, SAP30BP, SEMA5B, CTDP1, GTF2H4, ERCC3, LRPPRC, SETD2, FGF12, MED23, RARA, TTLL11, CAPN2, NFKB2, PSMB5, ADARB2, ERCC6, NCOR2
Column: 41380_2019_449_MOESM1_ESM.doc-4-Gene_Symbol
Caption: TMOD1; SEMA5B; SAP30BP; LRPPRC, as well as promoter regions of the NR3C1 gene (Table **S1**)  Supplementary tables and figures

Genes (7): TMOD1, POLR1B, SEMA5B, SAP30BP, SP100, NR3C1, LRPPRC
Column: 41380_2019_449_MOESM1_ESM.doc-5-Gene_Symbol
Caption: TMOD1; SEMA5B; SAP30BP; LRPPRC, as well as promoter regions of the NR3C1 gene (Table **S1**)  Supplementary tables and figures

Paper: PMC6930366
